Gene lists read by software from the paper's tables and supplementary files (Rummagene). Names were converted to human gene symbols, whatever the organism studied; row order is not kept.

Genes (8): CCR2, CCR4, CCR7, CCR9, CXCR4, GPR183, S1PR1, XCR1
Column: v1.xml-Table_1-Chemokine_Receptors

Genes (5): CCL2, CCL25, CXCL12, MBTPS1, XCL1
Column: v1.xml-Table_1-Ligand_chemokines

Paper: PMC5800975
